Gene lists read by software from the paper's tables and supplementary files (Rummagene). Names were converted to human gene symbols, whatever the organism studied; row order is not kept.

Genes (299): ABCA9, ABCB5, ABCB8, ABCC10, ABCC12, ACKR2, ACTL9, ADAM18, ADAMTS15, ADAMTSL3, ADAT3, ADCY10, ADGRD1, ADGRG2, ADRA1A, ADRB2, AGBL1, AHNAK, AKIP1, ALOX15B, ALPK3, AMZ1, ANK3, ANKLE1, ANKRD50, ANO7, APLP2, APOB, ARHGAP10, ASIC3, ASPDH, ATG2A, ATOSA, ATP8B3, ATXN1, AVPI1, AXL, BLTP2, BRMS1, C11orf16, C1orf116, C3, CAD, CAMSAP1, CAMTA2, CASKIN2, CCDC142, CCDC183, CCDC88B, CCR8, CDH19, CDH23, CDHR5, CDK5RAP2, CEBPE, CFAP54, CLBA1, CNGA2, CNTN6, COL18A1, COL22A1, COL27A1, COL28A1, COL4A1, COX19, CP, CPNE7, CRISPLD2, CRLF3, CTSL, CTU2, DAB2IP, DHRS13, DIS3L2, DNAH10, DNAH17, DNASE1, DOCK6, DSG2, DVL2, DYSF, E4F1, EBI3, EIF3A, EIF3G, EIF3L, ELP6, EML6, ENDOU, ENO1, EPHX1, ESPNL, FADS6, FAM229B, FANCE, FAT1, FAT4, FBN2, FDX2, FKBP10, FLG2, FLNB, FLNC, FOXRED1, FRS2, FUT5, FYN, GADL1, GALNT16, GALNT8, GAS2L1, GBA2, GBGT1, GBP5, GOSR1, GP5, GPRIN2, GRIK4, GRIN3B, GUCA1A, H3-4, HAVCR1, HERC1, HHIPL2, HIGD1B, ICAM5, IDO1, IFI27, IFI35, IFT172, IGF2R, IGFN1, IL17RD, IL31RA, IL32, IRX4, ITGA10, ITGB4, JMJD6, KANK4, KCNH6, KHDRBS2, KIF17, KIF1A, KIF2B, KLHDC1, KLHL29, KRT15, KRT71, KRTAP2-4, LANCL2, LENG9, LLGL2, LRP1, LRRC55, LYPD3, MACF1, MADD, MAGI1, MAN2C1, MAPKBP1, MARF1, MCAM, MED12L, MED15, MFSD12, MGAM2, MICAL2, MINDY4, MLPH, MPEG1, MROH7, MRPL16, MRPL49, MS4A13, MSH3, MTCL1, MUC16, MVB12A, MYH7B, MYL6, MYO16, MYO18B, NCKIPSD, NLRC3, NMRAL1, NPBWR1, NPR1, NR2F6, OGFOD3, OPLAH, OR10X1, OR10Z1, OR2S2, OR2T1, OR51G1, OR5M1, OR6P1, OR9A2, OR9Q2, OTOF, PABPC4L, PALD1, PCDHAC1, PCDHGB5, PCDHGB7, PCDHGC5, PCSK5, PDHX, PFAS, PHLDB2, PLAAT3, PLEKHH1, POLR3A, POLRMT, POR, PRR16, PRUNE2, PSMG1, RBKS, RELN, RFX8, RNF34, RPGRIP1L, RUFY4, RYR3, SALL3, SCAND3, SCMH1, SCYL1, SETX, SH3RF3, SHLD1, SLAMF9, SLC12A1, SLC13A4, SLC26A11, SLIT1, SNAI3, SORBS3, SPATA13, SPATA6L, SPTBN4, ST3GAL2, ST6GALNAC1, STAC3, STOX1, STOX2, STX18, SULT1C2, TAGLN, TAPT1, TASOR, TBC1D31, TBL3, TENM4, TEX29, TGFB1I1, THBS4, TIRAP, TMCO6, TMEM106C, TMEM240, TMEM44, TNFSF11, TNFSF13B, TNK2, TRAP1, TRAPPC12, TSEN54, TSHZ3, TTC16, TTLL5, TTN, TTYH1, TUBAL3, UBN1, UCK2, UGGT1, UQCRH, USHBP1, VEGFD, VIT, VPS35L, VWA5B1, WDR6, WDR64, XDH, ZFHX3, ZFP36L2, ZFP62, ZFPL1, ZMIZ2, ZNF365, ZNF513, ZNF655, ZNF768, ZNF844, ZNRF4
Column: pone.0170386.s007.xlsx-S5_Table-Unnamed_6
Caption: from one of the parents (Fig 3), we identified a total of 312 variants (**S5 Table**)  List of deleterious variants after filtering in the male and female sibling exome data.(XLSX)  Click here for additional data file

Genes (82): ADAT3, ADRA1A, AMZ1, APLP2, ASPNAT, BLTP2, CAD, CAMTA2, CCDC88B, CNTN6, COL18A1, COL22A1, COL27A1, COL4A1, CPLX1, DAB2IP, DGKQ, DIS3L2, DNASE1, DVL2, EIF3A, EIF3G, EIF3L, FGFR3, FGFRL1, FLNB, FLNC, FRS2, FYN, GADL1, GAK, GPRIN2, GRK4, GUCA1A, HAUS3, IDUA, IGFN1, KIF1A, LETM1, LLGL2, LRPAP1, LRRC55, LYAR, MAEA, MRPL16, MRPL49, MSH3, MXD4, MYL5, MYL6, NCKIPSD, NELFA, NOP14, NPR1, NSD2, PABPC4L, PCSK5, PDE6B, PDHX, PFAS, PHLDB2, POLR3A, RGS12, SETX, SH3BP2, SH3RF3, SORBS3, SPATA13, SPON2, TACC3, TAGLN, TBL3, TGFB1I1, TMEM175, TNK2, TRAP1, UCK2, VEGFD, WDR6, ZFYVE28, ZNF141, ZNF365
Column: pone.0170386.s008.xlsx-Male_Sib_BiggestComp_Mesuares-S6_Table_Gene_list_with_centrality_measures_of_the_biggest_connected_component_of_the_network_of_the_male_sibling
Caption: in the network of the female. After calculating the centrality measures for each network (**S6 Table**)  Gene list with centrality measures of the biggest connected component of the network of the male sibling.(XLSX)  Click here for additional data file

Genes (68): ADD1, ADRA2C, ADRB2, ANK3, AXL, C3, CAMTA2, CCDC88B, CNTN6, CPLX1, CTBP1, CTSL, DAB2IP, DGKQ, DIS3L2, DVL2, ENO1, FGFR3, FLNB, FLNC, FYN, GADL1, GAK, GRK4, GUCA1A, HAUS3, HTT, IDUA, IGFN1, ITGA10, ITGB4, JMJD6, KCNH6, LETM1, LRP1, LRPAP1, MAEA, MAGI1, MCAM, MRPL16, MRPL49, MXD4, MYH7B, MYL5, MYL6, NCKIPSD, NELFA, NSD2, PCSK5, PDE6B, PDHX, PFAS, PHLDB2, POLR3A, RELN, RGS12, SETX, SH3BP2, SORBS3, SPON2, SPTBN4, TACC3, TENM4, THBS4, TMEM175, TNK2, ZFYVE28, ZNF141
Column: pone.0170386.s009.xlsx-Female_Sib_BiggestComp_Mesuares-S7_Table_Gene_list_with_centrality_measures_of_the_biggest_connected_component_of_the_network_of_the_female_sibling
Caption: After calculating the centrality measures for each network (S6 Table for the male and **S7 Table**)  Gene list with centrality measures of the biggest connected component of the network of the female sibling.(XLSX)  Click here for additional data file

Paper: PMC5261619
